Paper: PMC6996523
Source: Rummagene, which extracts columns of genes from supplementary tables. Genes are given as human symbols even where the study used another organism, and not in the table's order.

Column: MCS004614Bel.nxml--Gene
Caption: At least some of the mutations highlighted as potentially oncogenic (**Table 1**)  Molecular characteristics of the identified key potentially oncogenic mutationsCBX1KDM6ASMARCA4KMT2DJMYTAF3
Genes (6): KMT2D, TAF3, CBX1, KDM6A, SMARCA4, JMY
